Gene lists read by software from the paper's tables and supplementary files (Rummagene). Names were converted to human gene symbols, whatever the organism studied; row order is not kept.

Genes (22): ADSL CACNA1G CHD2 FOXG1 GABRG2 GATA3 GLDC HNRNPU KCNQ2 MBD5 MOCS1 MTOR PACS1 PCDH19 PNKP PRRT2 RAB39B SCN1A STX1B STXBP1 SYNGAP1 WDR45
Column: ijms-25-01248.nxml-Table_3-Unnamed_0

Paper: PMC10816990
